Paper: PMC10188353
Gene lists read by software from the paper's tables and supplementary files (Rummagene). Names were converted to human gene symbols, whatever the organism studied; row order is not kept.

Column: aging-15-204666-s007.xlsx-Sheet1-Supplementary_Table_7_Splicing_factors_with_different_expression_in_cluster_5_versus_all_other_cells_of_ETO_time_course
Caption: proteins were widely expressed across manifold clusters, they were strongly downregulated in cluster 5 (**Supplementary Table 7**)
Genes (98): EIF4A3 GTF2F2 SNRPF SNRPG SF3B2 RNPC3 WBP11 DNAJC8 LSM2 POLR2H LSM4 PCBP2 SF3B6 SNRNP70 SNU13 POLR2K PHF5A MAGOHB FIP1L1 POLR2F RBM8A AQR HNRNPA3 POLR2E CWC27 SNRNP25 SNRPE SNRNP27 LSM7 SNRPB SYMPK SRSF11 SRRM1 ZCRB1 POLR2J SRRM2 SNRPD3 SRSF3 NCBP2 HNRNPU SF3A1 LSM5 HNRNPA0 PCBP1 RBM5 CD2BP2 SNRPD1 PQBP1 HNRNPH1 HSPA8 DDX5 SF1 SNRPD2 HNRNPR ALYREF HNRNPA2B1 SRSF9 SF3B5 WDR33 CCAR1 MAGOH HNRNPH2 SRSF7 LSM6 POLR2I HNRNPF HNRNPA1 SRSF4 SNRPC GCFC2 MTREX SNRPA1 GTF2F1 FUS CWC15 POLR2G SF3B4 PABPN1 BUD31 TXNL4A HNRNPK PPWD1 LSM3 RBM17 CSTF3 PUF60 PRPF6 PRPF31 SRSF2 PRPF3 POLR2L SYF2 CPSF7 SNRPB2 YBX1 LSM8 POLR2C BCAS2

Column: aging-15-204666-s002.xlsx-Sheet1-Supplementary_Table_1_Marker_genes_differentially_expressed_in_each_sample_versus_all_other_samples_in_senescence_models
Caption: keeping with the broader transcriptomic diversity of the RS cell populations (Figure 1B and **Supplementary Table 1**)
Genes (2376): XBP1 COX6A1 WSB2 M6PR VPS35 NOC3L FKBP1A MBOAT2 XRCC5 LYPLA1 CLU NDUFV3 TRNP1 PTGS1 ZFTRAF1 SGO2 PDE5A SMNDC1 HAUS6 PLPPR2 LY6E H2AX SNTB2 TMEM165 TMEM205 DEPDC1 PRNP EML4 HMGA2 PNPLA2 GTSE1 SERPINE1 TMX3 EI24 WARS1 SPEN PSMB2 H2AC6 MFGE8 POLR3GL RSU1 RPS9 PCMT1 UBE2R2 DYNLRB1 PRPF4 PLAU ELAVL1 RAD51AP1 RNASEH1 ANTXR1 PSMD13 LIMA1 C1orf198 RAC1 USP53 DNAJC9 EBP ARHGAP18 GDE1 FKBP10 IGF2BP2 SRP72 RPL38 C11orf58 PITX1 UHRF2 CDCA8 SNAI2 GNPNAT1 UBE2J1 CDH6 FAM162A ARF1 ATP1B1 COL1A1 MAP1LC3B NR3C1 PARP1 TPX2 C12orf75 UBA52 RPL30 UGP2 MRPS34 EIF6 ARL4A CCT2 RAB13 FZD7 PLS3 SUDS3 MYBL1 LRP10 PPP1R3C CENPW G3BP1 TYW3 RNASEK PSMD11 MESD NUSAP1 GNAI3 RRP36 HSP90AA1 TRIP13 ANAPC16 DTYMK PTN ARID1B PSMD6 FBXO32 STARD3NL OAZ1 ARL3 APOL2 HELLS NLN DRAP1 IPO5 ISCU NPC2 RPL10 SERPINE2 SRRM2 TOMM22 MRPS17 ATP5IF1 MRPL27 SSB VTA1 HDGFL3 CENPM EIF2A SEC24D HDGF AMFR NDRG1 LAPTM4A TMEM134 USP7 CPSF2 YWHAG FKBP14 RPL27A SMC1A HLA-C PSMA1 RRBP1 DDX1 MRPL33 YWHAQ BBLN CEMIP EIF3M MRPL11 ECM1 KRTAP2-3 SLC25A37 ADI1 PLAC9 CTHRC1 NCAPG A1BG BMP4 MGST3 SRSF4 UCHL1 DCAF13 GPC1 MARCKS LSM4 DAP PDLIM7 IMMT SURF1 WAC LTV1 EIF2S3 SNX3 TRIM59 GALNT6 CCDC34 RPL41 HOOK3 ALCAM BARD1 FCGRT SEPTIN11 MCM5 SPOP BIRC2 G0S2 PRP4K POLD2 UBE2V2 SKIL HOXB2 FBLN5 IER2 AK1 EDF1 ARHGAP21 QSOX1 EIF5 ITGA6 LIMS1 DERL2 CLDN11 TPM2 GNL3 MT1E TXNDC9 PLP2 TUBB4B RPSA TZMP1 NT5DC2 PPP1CA CTCF TUBA1A HNRNPA1 LSM8 IRAG1 MCAM MCL1 ABLIM3 RABGGTB COMMD4 SUMO3 C8orf88 NTM RBM28 PUM1 SON GAS2L3 DYNC1I2 NME4 SLC25A6 ACAA1 GNB2 FAM133B ID2 HMGB3 RPL23A DDX3X MRPS26 NECTIN3 GGCT TMSB15A NPM1 RP9 RARS1 MED13L RNF145 LARS1 SSR1 PTMS C4orf46 PPP1R14A SF3B2 CSRP2 MYL12B SLC7A1 SH3BGRL TP53INP2 PRC1 BSCL2 CAVIN1 TPRG1L PSMB7 STMP1 MDH1 ZNF226 EPHB2 PPIL3 DYNC1LI2 ARSJ TSC22D2 CMPK1 NAE1 UTP20 CCDC47 TJP2 POLR2J3 NENF AGPAT5 B2M RPLP2 NPTN PTTG1 AMD1 PSME4 MAGOHB RFWD3 KANK2 VCAN PUS7L FEZ1 UQCRFS1 SPDL1 COX14 ZMAT3 ATP6AP2 CDC20 NDUFS5 LMNB1 PRAF2 CDV3 PLOD2 NRGN RPS27 PHF19 OLR1 TMEM33 NDUFB4 SRSF11 SLC16A3 ZNF326 TOP2B CHMP3 ABHD14B MAFF PTPN12 TK1 CYB5B NHP2 AKIRIN2 LYAR SNRNP40 NSD2 HP1BP3 LIMS2 TACC1 ASPM TRAM1 CENPB HIGD1A PCNA RND3 MT-ND4 ZC3H18 CD44 RPL8 TPBG NUF2 RFC2 EXOSC6 KISS1 WASF2 PPIF MTCH1 GOPC NRIP1 KIF1C TUBB6 C1orf56 MICOS13 VAPA PKN2 FBXO5 S100A4 TXNDC12 MTHFD2 DDX27 PSMD1 H2AJ UGCG LMNB2 SIL1 CHID1 MCMBP SPC24 DDX10 CLIP3 TENM3 FIS1 ITGA5 CYGB CLINT1 WNT5B NUDC CSRP1 TARS1 ETFB RNF7 LACC1 NDUFA1 HSPE1 TP53I11 FUBP1 RSL1D1 SIVA1 IGFBP5 EIF3B DHX9 SLC38A1 C1orf122 KNSTRN CSPG4 PSMD14 DPM3 VEGFB HS3ST3A1 RRP15 BANF1 YY1 ADAMTS19 TCOF1 VRK1 ANXA6 RBM26 NOLC1 CMTM6 COMMD6 CD164 SLC38A2 TIPRL HPF1 UQCR10 MAD2L2 RHEB CARD16 PEG10 CCNL2 TMED2 JCAD REXO2 PDCD10 TUBA1B CDCA2 KIF4A SPON2 YIPF5 FANCI PRKACB PLK1 PBK PUF60 SMC2 SLBP LYRM2 NRP1 ELP5 PGP SRP19 CYBRD1 UROS MBNL1 EMC8 VASP MTPN DHFR ARGLU1 KCMF1 TUBGCP2 CSNK2B KIFC1 NAP1L4 DUSP1 RPL5 FXR1 FMN1 UBE2D2 INPPL1 POP7 RRP7A CGGBP1 DDR2 MAP3K20 MTLN GABARAPL2 PABPN1 DDT FKBP3 GABARAPL1 RHOB ROMO1 NRAS TIMP3 SHISA4 GLRX RPS27L ECH1 FKBP8 GPX4 MRPL3 FTL RAD18 NDUFB1 CEP57 SMC6 PLEKHB2 GPBP1 APOE MRPL28 PSMB1 CS PABPC1 CD81 GPRC5A NKTR SRP14 COX20 RECQL SDF2L1 MNAT1 PRKAR1A DYNC2I2 DR1 ADNP GTF2F1 CNRIP1 MAP1A POLR2A STC1 CSNK1A1 IRS1 MCM10 EMG1 ADISSP BRD7 TRA2A IGF2BP1 UBE2T TMEM126A LARP6 PPP4C SKA2 BUB3 SHC1 CYRIB MIMS2 VAMP5 SYNGR2 KATNBL1 SFRP1 DEK MCFD2 HLA-E AP2M1 TUSC3 MRPL18 TNPO1 ZNF106 SAT1 RPS29 SPOCD1 CPA4 MLEC AASDHPPT MMADHC ELL2 SAFB MGARP ECHDC1 TOMM40 ATP5MK HYCC1 TFPI2 ASS1 MYLK RSL24D1 DUT YIF1A RUVBL2 PLEKHJ1 SOX4 CHEK1 RAP2B KIF20B GNG11 LSM14A ATP6V0E1 MRPL22 ELOVL1 CAMK2N1 NDUFAF4 BSG WDR1 CD151 HMGN2 NCOR1 ELK3 RPP30 SLTM CHD4 RPL36 SELENOW PSMA3 UBE2H EIF2S1 MACROH2A1 H1-2 DNMT1 CALU COA1 CDC42EP3 GNG10 SRSF6 CCPG1 ADH5 LMNA CRIM1 METAP1 P3H2 MSANTD3 WBP2 ILF2 NEK2 C19orf53 HSPG2 RPL7A NUCKS1 CHAF1A AURKAIP1 ZWILCH PPP2CA MAZ POLR3K CCT6A POLR2L FGF5 CREB3L2 SMIM30 HSPA13 MFAP4 PHB1 G3BP2 AURKA PSMA7 ATP6V0C ATP11C ZNF281 IMP3 LENG8 NCAPD3 NUP62 SCOC ZNF22 MRPL50 TSPAN4 YBX1 JKAMP NME3 RRM2B CTBP1 IK SRSF9 FOSL1 TCP1 PPP1CC TSLIG3A PHB2 NME1 CIT RBM27 PAM16 EPRS1 SFT2D1 UTP18 EFEMP1 DDX17 PSMG3 LDOC1 LUC7L3 IFT25 RPL28 DNAJB11 CCND3 UFM1 SLC25A39 PPP2CB COL4A2 ARLN CEP20 MFAP2 HNRNPR CFL2 TMEM147 MPV17 HSBP1L1 HES4 COPE CCL2 PAGR1 EGFL7 YIPF3 NT5C RHOA SMARCA4 RFC3 MDK SERINC2 GLIPR1 MPHOSPH10 SGK1 ADAM19 LOXL2 SPC25 ESYT1 NXN CCDC12 SHISA5 DBN1 HSPA8 UQCC3 DNAJC7 PSMA5 ZCCHC24 HSPA5 MRPS18C HADHB AHNAK DSE ATP5PO CDH11 PSMD12 DYNC1LI1 TARDBP PFDN2 GABBR2 H3-3A SNRPF MSRB2 TOMM7 WDR82 MAP7D3 WFDC1 RSRC2 UBE2K MRPS35 NR2F1 RPL3 HLTF MBOAT7 IPO7 TRAK2 RPS24 TUBB2A IFT43 MT-ATP6 EEF1A1 FGF7 RPL13 UCK2 EXOSC8 CYB5A CHPF HNRNPD NDUFB2 SRRM1 GINS2 CAV2 ITPRID2 LSM3 H1-3 BCL7C MIEN1 TSPO DTD1 SACS MYCBP2 SF1 NUDT1 BAZ1B HSPB6 GSPT1 CPED1 OXTR EIF3F BUB1B PAICS SDHC TCEAL9 CYSTM1 GDF15 ANKRD28 RAB32 HDAC2 ADRM1 CLSPN SERPINF1 CAMLG RPS3A RPL39L CENPV HSPA9 MYH9 UBQLN1 ALDOA MCRIP2 ITGB5 C1D ZRANB2 CALCOCO1 MRPL42 PAFAH1B3 GAMT PSMC3 AP2S1 SLC3A2 ANLN BCAP31 IGFBP6 RNF10 ANAPC15 MYBL2 ATP1B3 APCDD1L NHERF2 KIF20A TCEA1 DKK3 IFI6 DDX6 DCUN1D5 SBDS STK17A RPS20 SMC5 TOX2 TMA16 SERINC3 RPS8 MTHFD1 LAMC1 DNAJC10 NDFIP2 RBM8A RHOC TAGLN MT-ND2 TNFRSF10D RPL9 UACA YWHAE TTF2 NASP DKK1 TMEM160 TMEM179B ATP6V1G1 RBX1 UQCC2 TPI1 CBX5 TBX3 SMAGP BIRC5 MRPL20 PDLIM5 MT-CYB RPL34 PRRX1 IFT20 ITGA3 PBRM1 NUP153 PNO1 SCN9A SOD2 SAP30 NINJ1 CSNK2A1 CBR3 SH3PXD2A CPSF6 PHLDA2 HMGB1 LYPD1 CTNNAL1 MICAL2 TNFRSF12A DAZAP1 ANKRD11 ENPP1 CAPRIN1 PNISR CEBPZ PFN2 CENPN HLA-B PSME3IP1 TMPO GRWD1 ORMDL3 YWHAH GOLIM4 HMGB2 TOP1 MRPL12 VIM MZT1 PRSS23 ANXA5 CCDC137 PRIM2 SNRPE SMAP2 EHD2 LRRC17 EIF4G1 KIF2A EIF2S2 BEX3 PTRHD1 STT3B VDAC3 PDIA6 ATXN7L3B AKAP12 MSH2 PGPEP1 TMEM14C CPQ EIF4G2 RBM22 POLR1G HERC4 SAC3D1 FANCB HNRNPU RPL39 GOLGB1 TPRKB ACIN1 KIF14 CDKN3 UBAP2L TYMS CLTB CCNB1 MDFIC SRSF7 MRPL14 BTG3 IGFBP3 COL4A1 RPS10 COX4I1 ATP5ME SLC8A1 UBE2E3 ACTR2 TUBB HNRNPC SMIM7 RABAC1 ABHD12 PWP1 SEMA3A ZC3H15 NCEH1 DDX46 SCAF11 COL12A1 NDUFC1 CCT3 SUPT16H SCP2 NCAPD2 KMT5A CYBA DDX21 CCBE1 LSM7 POGLUT3 PRIM1 MGLL IDS CCND1 COX7B ITGB1 AKR1B1 CLIC4 E2F7 ASAH1 DUSP3 LSM2 DESI2 CDCA7 TNC SGIP1 CCT4 ZFAND5 CORO1C FRMD6 MT-CO3 TMOD3 UCHL5 PPM1G SEPTIN9 LBH HSBP1 SSRP1 RTF1 FDXR USP48 TNRC6A RDH10 PRDX4 DSEL PHGDH RGMB CAVIN3 CHCHD10 LARP4 MRPS12 CST3 TMEM47 LDAF1 TMEM258 POLR2K SEC62 PHLDA1 TSR1 TM4SF1 UHRF1 OSBPL8 LSM12 CNOT2 CENPH JPT2 ATIC TIMP2 COA4 RRS1 SRSF3 RAP1B TUBG1 DNAJC8 PDCL3 HIF1A SRGN TWSG1 PRPF8 CSNK1E ATP2B1 LGALS3BP ABRACL SEPTIN7 EIF4E SUGT1 LBR CDC123 EIF5A RPS19 FKBP4 IGFBP4 APPL1 NTMT1 NUP54 LSM6 PAPOLA HNRNPM SMARCB1 SACK1D WEE1 ZC3H14 ARL5A PCBP2 DDX39B RPS21 LOX MIS18A NAP1L1 FAM177A1 USP47 PHIP PRMT1 ACOT9 MRPL51 ST6GALNAC6 RPS12 CITED2 NGRN MMP2 LMOD1 YPEL3 NETO2 PCLAF FAF2 MYADM GOLT1B RPS19BP1 METAP2 INHBA ZFP91 NREP CD63 WDR76 CDC27 CALM2 PLOD1 KRR1 PPP2R1A ANP32B KHDRBS1 ACAT2 SAMD4A CEP15 UBL3 CASP6 PPDPF SMTN STAG2 CDKN2A SSR3 APEX1 MARCKSL1 TPR SPTSSA ITGB3BP TGFBR2 COPB1 MYC ZDHHC24 ID3 PSMC6 MPZL1 MVP RPL22L1 SEPTIN10 KDM1A SFPQ NBN CCDC80 SRSF10 KMT2E SMURF2 CENPX DCTN1 JOSD2 TXNDC17 SOX9 UBE2L6 SPATS2 G2E3 BGN FUT8 NDC80 PDCD4 MEST CDH2 NCAPG2 RIF1 CENPA RPL22 FLNC PA2G4 NUDCD1 TNS3 GGNBP2 SERP1 TMEM167A NAA38 PPP4R2 IMP4 KPNA2 HIGD2A TM9SF3 PITPNB S100A16 VPS25 RPL17 PDS5B RTRAF CRABP2 RRAS METRN RPS25 PRDX2 WBP1 TLN1 COTL1 MYO10 STC2 FSTL1 PYURF CKS1B UBE2I FADS1 ARMC1 PSMA4 PDIA4 PLD3 UBE2N MARCHF2 NUDT21 LZIC DCK ECT2 HEG1 TIMCC PGLS NOP56 BFAR BAX PPP1R35 C1S DNAJA1 STIP1 NIBAN2 RDX PINK1 GANAB RPL26L1 BUB1 SRPK1 MMP3 CEP55 AAMDC AURKB RHOBTB3 GAR1 EPB41L3 ITGA1 WBP4 CCNA2 EPHX1 ROCK2 TMEM259 KPNA4 NDUFA7 EEF1G SMCHD1 GART SMIM3 RBMX PAWR MED31 HMGN1 RACK1 LMAN1 ARL6IP4 TGFB1I1 MLLT11 H4C8 RGCC RAB1A KLF6 ACLY SPCS2 ARHGAP22 WTAP TIMM8A HAS2 GDI2 HSPB1 NT5E NOP14 TGFBI PRPF38B LAMTOR2 CKS2 UMPS TXNIP FABP5 PSAT1 MT-ND3 ATP5F1D SMIM15 OPN3 PSG4 GALNT7 BCL2L2 STUB1 PLXNA3 TRA2B ENG NDUFA2 PCYOX1 RBBP6 CDC25B THUMPD1 GRN RPS28 LRP1 CD59 OPTN PPP2R5E CTTN UQCRB SLC25A3 PDLIM2 ZNF511 GREM1 EMP2 PIMREG RBCK1 RTL8C UAP1 CCAR1 MAN2A1 PPIG WIPI1 C1QBP GTPBP4 HSP90AB1 ATP5F1C HILPDA PCBP1 CTNNB1 HMMR CHD1 H1-4 ZNF706 GAL AP1S1 MAP1B PTMA ARHGAP11A DIAPH1 ATP5MC2 SSR4 CCNG1 NDUFA13 LAGE3 KRAS PFDN5 LSM5 NACA FEN1 NUPR1 PDAP1 RPL18A PAM S100A6 MAD2L1 ATP5MC3 ERGIC2 TCERG1 AHCYL1 GCLM TMEM109 TMEM230 KDM5A MSH6 COX5B USP10 COX7C TEX30 MARCHF7 CDKN1A CYB5R3 ITGA2 SNRPB2 HNRNPAB MXRA7 KLF10 SMAD5 VKORC1 NDUFA3 UQCC5 KHDRBS3 SELENOS SLX9 FUS ATP6V1E1 COL6A2 SFSWAP ERH SLC7A11 SRGAP1 RANBP1 HMGA1 MAT2A NIN ARL6IP6 EDN1 PXMP2 MANF CFL1 NNMT VAT1 RPL32 SYNCRIP NCKAP1 NDUFB5 MXD4 SMS RBM3 COMT PUM3 SMARCE1 BTF3L4 SMPD1 SPATS2L IL7R SEC14L1 UTRN ITM2B ETHE1 MMS22L CBX3 TCEA2 ACTN1 EFEMP2 GLRX5 DCTPP1 TMCO1 TRAM2 PLAT REEP5 QKI NISCH LPP MYO1C PPP1CB FSTL3 MAP1LC3A THY1 UBE2D3 SRSF2 CALR FAM204A IL12A RFLNB PHPT1 KIAA0586 NABP1 ACTB TSEN15 VAMP3 SNRPN FOXC2 ELOB SERF2 SHCBP1 GLS DNAJA2 FAM3C RBBP4 ENO1 ACTG1 GSTP1 SOCS5 BRK1 NONO ANP32E GMNN NID1 SDC1 OGFRL1 JPT1 TTK CETN2 CDC6 TAC3 ILF3 PPP1R14B LTBP2 TAGLN2 NARS1 OS9 AREG EZH2 ZFX FXYD5 SLC20A2 RPL7 PAK2 CKAP4 RUVBL1 TIAL1 FOXP1 HACD1 DENND10 BDNF PEA15 PFDN1 FNDC3A GUK1 CAPZA2 HIPK2 MCM4 CCDC71L LDHB ACO2 NDUFAF8 PRELID1 VMP1 CDK1 DYNLL1 MIS18BP1 SYNGR1 ATP5MG MIDN ARRDC4 PPIH GPX8 UBE2L3 PFDN4 PPIB CHMP2A ACTG2 EMD ABL2 FRYL RHOQ DBF4 MKI67 TRHDE CTSK MRPL15 CHD9 KNL1 MPG HAT1 GNAS STMN1 GADD45B MRPS11 HADHA LSM1 SYPL1 LMO4 SERINC1 ANKRD13A SF3B1 PRKDC ODC1 COXFA4 SELENOM UQCR11 STRAP EBNA1BP2 LUC7L2 RPA3 DENR UQCRQ PGAM1 PSMA2 NUP205 TFDP1 MAPK3 H3-3B GPN3 MRPL35 RPL37 HEBP1 MRPS18B COPRS ILK TSPAN5 SOD1 CORO1B CHTOP PLAUR PMF1 PSMC3IP CTTNBP2NL SPAG9 APLP2 CAPNS1 LTBP1 H2AZ2 TMSB4X CTPS1 LRRC58 GTF2H5 COX17 ID1 TJP1 HACD3 TROAP FTH1 UQCRH HTRA1 ATP6V1F PTBP1 PSRC1 HMGN3 CENPK CCDC88A RBBP7 MRPS24 PSIP1 RWDD1 VAMP2 VEGFC HSP90B1 PFKP PSMD7 GJC1 PGD ACTL6A TSLP BCLAF1 PPP2R2A CAST TEAD1 NOP10 PVR MFN1 GABARAP PSMD2 PLTP SUGCT ZYX RPL27 MRPL58 ATOX1 SNRNP200 ZNF644 TPT1 MED21 S100A11 NIPAL3 IL11 YWHAB FHL2 FH HNRNPA0 LAMP1 CCT8 UBE2S RNF181 BCL2L12 RPL7L1 CTBP2 KHSRP RPL21 CEBPB PTP4A2 OAZ2 NIFK ATP6AP1 PSMA6 SH3BGRL3 LDLR RPS7 ANXA4 GPATCH4 KLF2 EIF3J NCSTN PALLD FERMT2 PPP3CA PLEKHO1 IGF2BP3 WNT16 PFN1 CERCAM COX7A2 PAPPA WDR43 CD9 BTG1 TAOK3 FLNA BRI3 DKC1 LAMTOR5 QSER1 THRAP3 HYI CYC1 NOP16 KCNMA1 ZNHIT1 NQO1 PTGR1 SMARCC1 TMEM219 SUZ12 NUP50 CDCA5 SRI COL1A2 LRRFIP2 MORF4L1 NUP58 ARID1A NALF1 TMEM87A CHCHD7 CCN2 EPS8 MORF4L2 RBM39 HNRNPL RPLP1 GNPTG MRPS21 PCOLCE GGH TMEM123 TLE5 VCP CEP78 BRCA2 SDF4 ARPC2 SRPX2 KIAA1191 MGAT5 LLPH TBC1D2 LMO7 RFC1 GADD45GIP1 MRPL38 DPP7 HAGH XRN2 RCC2 KIF18A HNRNPK IGFBP7 LRRC59 CNOT7 SPARC FLNB MGAT4B POLE3 YTHDF2 STOM ARF6 MAP3K7CL SAR1B PBDC1 CHP1 ARHGDIA CKAP2 OBI1 GSTK1 S100A13 COX8A KIF11 POLD4 QPRT UBB RBM25 SAE1 TRAPPC5 WBP11 TOPBP1 FJX1 KMT2A SH3KBP1 H1-10 GLRX2 TBCA PHF6 PHACTR4 HNRNPUL1 STOML2 TAF9 RAD21 UBA2 RPL15 CREB3L1 CDK6 ROCK1 CTSB CAPZA1 MOB4 CYCS MIB2 CCN1 ARL6IP1 NUP107 PGAP6 ANP32A ENY2 BRCA1 H4C3 HNRNPDL RPL35A BNIP3L SERPINH1 HPRT1 AMIGO2 CDIPT MCUR1 ZFHX4 PHAX GSTM3 MT-CO1 IER3 RASA1 TIMP1 TGM2 SCLT1 BASP1 BCAP29 CLDN1 MAN1B1 BDKRB2 SLC25A5 TMEM256 LRRFIP1 LARP1 RGS4 CSGALNACT2 BRIX1 NUCLEOLIN MND1 SSBP1 FBN1 IPO9 DCN ASPH DDX5 PRR11 RRM1 LTBP3 SMC4 CEBPD KRTAP1-5 TCHP UTP11 PALM2AKAP2 EIF4EBP1 RAD23A KPNB1 RB1 MRPS23 EEF1E1 H1-5 AP1S2 ITPA IFI27L1 SVEP1 RAI14 ETS1 KIF5B TMBIM1 HPCAL1 PRDX6 EWSR1 CTSA HNRNPA3 COX6B1 DNAJB6 SEC11A PDS5A NAV3 RACGAP1 DPP4 SQOR COL6A3 VBP1 SPRY2 SSNA1 DDX52 USP16 MICOS10 IRF2BP2 PSME1 PRPF40A GTF2H3 HGF POLR1F RPA1 TUBB3 GPX3 CAV1 KIFBP WDR36 SNRPG NR2F2 GLOD4 JUN UGDH DHX36 TCF12 PKIG CKAP5 NBL1 MAT2B ITPRIPL2 BZW2 HNRNPH1 N4BP2L2 TRMT10C PPP4R1 UTP6 KIF22 LAMB2 TMEM35B MRPS7 HSPH1 MAPK1IP1L FAU CEP170 SFXN1 CNN1 ARPC4 IFI27L2 DLGAP5 STEAP1 SEPHS1 CDCA4 ADSL ADK TRAPPC1 RRP1B CYB5R1 PHF14 CNBP SNRPC MAN1C1 PMAIP1 ADAM9 DDX24 ARPC5L GSN NDUFC2 DMPK SOX11 LRP11 HNRNPF IFITM2 ZWINT MYH10 CBX1 RPL36A TMED3 NEXN SRP9 C18orf32 CPNE3 CENPU FAM107B PERP ALDH2 NOL7 DDX18 GJA1 OST4 PAK1IP1 SMC3 RALA ZNRD2 HJURP MMP1 PAMR1 GTF3C6 IFITM3 PSMD9 RFC4 COX6C IQGAP1 GNB4 FNBP4 RCN2 SIX1 NDC1 TKT MYL9 TMTC1 SELENOT MELK FN1 MRPL13 MYL12A TOMM6 PCBD1 HSPD1 SRP54 RNF114 CHPF2 CKLF CDT1 LAMTOR4 TM2D1 UBTF RNF141 EXOSC9 RRM2 CDC73 AKR1C1 EMP3 CMSS1 TAF13 CTSZ VCL RBMS3 EIF3A UBXN4 FILIP1L ELN CDCA3 FOXM1 NES CIP2A GALNT5 GRINA BRD4 FAM111A NUP37 STT3A BPTF CSTB PPIL4 IMPDH2 RAB31 MCM6 ID4 CAP1 SMARCA5 XPO1 CCDC59 PRKAR2A AIMP1 TMEM59 CDC5L RASSF3 ERGIC1 U2SURP TGOLN2 FST MSRB3 GMPS FSCN1 RPS3 RIN2 MRPS10 NAA15 ZFP36L1 GDF11 ATP5PD WDHD1 NUCB1 SNRPA1 TPD52L2 SVIL NEDD8 MRPL19 CDK12 KIF2C UBLCP1 HMGXB4 BCCIP UBL5 ATXN2 ARF4 TIMM10 TUBA1C CDC50A AK6 PNPT1 NICOL1 POC1A NOP58 DDX39A YPEL5 MCM7 ERVK3-1 ACTR3 CXCL12 RPS4X MAGOH ZFAND6 NOC2L DHX15 THBS1 SRRT PRMT2 MRTO4 CISD2 MPC2 TRIM28 EVA1A TSN NUDT14 CACYBP PRRC2C PLXNB2 GAPDH ZBTB38 COPS3 PICALM SYNPO EPAS1 TNFRSF11B CDC42EP5 SQSTM1 RAB34 PRRX2 MTMR6 AGO2 PTX3 GEMIN6 RSBN1L EDIL3 WFS1 PSAP SETD7 EID1 COPS2 DAB2 MTAP CALD1 RPS16 SARAF METRNL C6orf62 TXNRD1 HLA-A HINT1 TIMM17A KPNA3 SUMO2 RPLP0 AMOTL2 RALY POLR2B COPS9 ARMCX3 MRPL1 SF3A1 NUP155 RNPS1 CHORDC1 CMC2 CAPN2 PLCB4 GAS6 CNN2 LTN1 SSR2 ARFGAP1 ATP2B4 KNOP1 DNAJB4 SNRPB MMP24OS TIMM13 NAA50 TMA7 LRR1 CALM1 IER5L CDC42 MRPL47 EMP1 LAMA4 ITM2C SET RPL4 TBX2 RPL26 H2AZ1 DDAH1 DSTN ATAD2 MT-ND1 SYNJ2 KIF23 PNRC1 CLTC ARFGAP3 KLHL5 DDA1 CNOT9 LUM ABCC4 ANXA11 HEATR1 UBE2C CCNB2 PPP1R12A SKA3 PPP2R3A SOCS2 SPIN1 LDHA PARPBP ATP5F1E RAB14 IER3IP1 SLC25A24 MEIS2 RSRC1 MED6 RPF2 TAF7 RPL37A SF3A3 TACC3 TRPA1 CENPF PHF20L1 SMIM26 FOXD1 CENPE FBL BMS1 TPM3 GOT2 CHCHD3 TCF4 BCAR1 RPL6 FAM120A IGFBP2 STAU1 MYL6 DAD1 GNB1 DNAJC4 ABCE1 CCDC50 DARS1 CKAP2L BZW1 RBM17 SNRPD1 MT-ND6 MTDH ORC6 PRDX5 ACOT13 SERBP1 ESD RAB8A SNRPA TMEM158 ITGAE COPZ2 NPDC1 CCDC167 AK3 TIPIN ZMPSTE24 HDIP1 NXT1 COMMD2 CCS EEF1B2 DIAPH3 CSE1L FARSB NSD1 SGO1 RPL31 TMEM18 XRCC6 CDC42SE1 EIF2AK4 USP14 MCM3 SF3B4 YWHAZ SAP18 SRSF1 PCMTD1 HNRNPA2B1 ANGPTL2 ARPP19 PNN PAFAH1B1 RPS18 NDUFA11 TCF3 NBDY EIF3I TPM4 PCM1 PXDN EZR EIF3E TFAM IQGAP3 SPHK1 BRD9 CTSD MRPS15 ISG15 ZRSR2 CDK2 DCBLD2 RAMP1 SF3B3 RAB3B SNX5 WNT5A SUB1 ASAP1 ARCN1 C1R LY96 ATP5MF ALYREF AXL AHCTF1 AAK1 HMGXB3 TMEM50A C5orf24 CCDC68 ACYP2 UBE3A LGALS3 EEF1D CDK4 DUSP14 RBBP8 MTCH2 RAB2A MT2A HAUS1 USP1 TOP2A RBM7 RAN NCAPH NOL11 PTGES3 NFIC PDK2 HEXA F3 RIDA ORAI3 CCNI PDLIM1 RNF126 PSMG1 STX2 MRPL9 SEC61G SOAT1 IKBIP TBL1XR1 DTL RPS2 MT-ND4L EIF4A3 MRC2 ACTN4 CBR1 LRPAP1 MDM2 ZNF207 EIF4A1 ADAMTS6 MSN ADSS2 TMX1 ARPC5 THOC2 JADE1 ACTA2 SLC20A1 CCT5 TPM1 MAP4 UFL1 PPIP5K2 NIP7 SLAIN2 HNRNPH3 CCND2 S100A10 DYNLT3 EIF1AX ZEB1 CLIC1 MCTS1 SPCS3 FADS3 ABCF1 TATDN1 SRM FHL1 UBA6 EXOSC3 BAZ1A POMP COL5A2
